Paper: PMC9692331
Source: Rummagene, which extracts columns of genes from supplementary tables. Genes are given as human symbols even where the study used another organism, and not in the table's order.

Column: pharmaceutics-14-02390.pdf-2-Unnamed_0; pharmaceutics-14-02390.nxml--Target
Caption: CYP2D6, and CYP3A4 with TPPS, temoporfin, and CPO using the SuperCYPsPred web service [28] (**Table 3**)  TPPS, temoporfin, and CPO predictions (pred) and probabilities (prob) to be inactive or active compounds on CYPs targets using MACCS and Morgan fingerprints [28]PredCYP1A2CYP2C19CYP2C9CYP2D6CYP3A4
Genes (5): CYP1A2, CYP2C19, CYP2C9, CYP2D6, CYP3A4
